Gene lists read by software from the paper's tables and supplementary files (Rummagene). Names were converted to human gene symbols, whatever the organism studied; row order is not kept.

Genes (9): ATP5PF, F10, F11, F12, F2, F3, F5, F7, F9
Column: marinedrugs-19-00632.nxml--Fraction
Caption: RAW 264.7 macrophages at concentrations of 200, 160, and 100 μg·mL−1 are presented in **Table 2**  Extraction yields (%) and effect on cell viability of Cliona celata fractions on RAW 264.7 macrophages200 μg·mL−1F1F2F3F4F5F6F7F8.1F8.2F9F10F11F12F13F14.1F14.2

Paper: PMC8625174
